Source: Rummagene, which extracts columns of genes from supplementary tables. Genes are given as human symbols even where the study used another organism, and not in the table's order.

Genes (9): ADCY8, DISC1, GNAI1, GNAS, PDE10A, PDE4B, PDE4D, PRKACB, PRKAR2B
Column: tp201292x1.doc-0-BPD_I_6
Caption: Click here for additional data file

Genes (11): ADCY8, DISC1, GNAI1, GNAS, PDE10A, PDE4B, PDE4C, PDE4D, PPP2CA, PPP4R1, PRKACB
Column: tp201292x1.doc-1-BPD_II_6
Caption: Click here for additional data file

Genes (10): ADCY8, DISC1, GNAO1, GNAS, PDE10A, PDE4B, PDE4D, PPP1CB, PRKACB, PRKAR2B
Column: tp201292x1.doc-2-BPD_I_8
Caption: Click here for additional data file

Genes (7): DISC1, GNAI1, GNAS, PDE10A, PDE4B, PDE4D, PPP2CA
Column: tp201292x1.doc-3-BPD_II_8
Caption: Click here for additional data file

Genes (6): CREB1, DISC1, GNAO1, PDE10A, PDE4B, PDE4D
Column: tp201292x1.doc-5-BPD_I_2
Caption: Click here for additional data file

Genes (12): ADCY1, ADCY8, DISC1, GNAO1, GNAS, PDE10A, PDE4D, PPP1CA, PPP1R1B, PPP4R1, PRKACB, PRKAR2B
Column: tp201292x1.doc-5-BPD_I_5
Caption: Click here for additional data file

Genes (8): DISC1, GNAO1, PDE10A, PDE4B, PDE4D, PPP1CB, PRKACB, PRKAR2B
Column: tp201292x1.doc-6-BPD_II_2
Caption: Click here for additional data file

Genes (13): ADCY1, ADCY8, AKAP10, DISC1, GNAI1, GNAO1, GNAS, GNAZ, PDE10A, PDE4C, PDE4D, PPP4R1, PRKAR1A
Column: tp201292x1.doc-6-BPD_II_5
Caption: Click here for additional data file

Genes (29): ADCY1, ADCY8, AKAP10, CREB1, DISC1, GNAI1, GNAI2, GNAI3, GNAO1, GNAS, GNAZ, NF1, PDE10A, PDE4A, PDE4B, PDE4C, PDE4D, PPP1CA, PPP1CB, PPP1CC, PPP1R1B, PPP2CA, PPP4R1, PRKACA, PRKACB, PRKAR1A, PRKAR1B, PRKAR2A, PRKAR2B
Column: tp201292a.pdf-0-Gene; tp201292a.nxml--Gene_symbol
Caption: results for tagSNPs with P<0.01 with BPD I and BPD II are shown in **Table 2**  TagSNP associations with BPD I and BPD II at P<0.01PDE4BPRKACBDISC1GNAI2PDE4DPDE10AADCY8GNAS

Genes (8): ADCY8, DISC1, GNAI2, GNAS, PDE10A, PDE4B, PDE4D, PRKACB
Column: tp201292a.nxml--Gene
Caption: results for tagSNPs with P<0.01 with BPD I and BPD II are shown in **Table 2**  TagSNP associations with BPD I and BPD II at P<0.01PDE4BPRKACBDISC1GNAI2PDE4DPDE10AADCY8GNAS

Paper: PMC3565822
